Paper: PMC9850945
Source: Rummagene, which extracts columns of genes from supplementary tables. Genes are given as human symbols even where the study used another organism, and not in the table's order.

Column: WJG-29-1.nxml--Unnamed_2
Caption: miRNAs may play an important role in CRC oxaliplatin resistance, as illustrated in Table **1**  Dysregulation of microRNAs and oxaliplatin resistance in colorectal cancerMUL1/ULK1PTENPTEN/PI3K/AKTPTEN/Akt/mTORCAB39/AMPK/mTORPUMABIN1USP49WBSCR22SMAD4-Wnt/β-cateninTUBB3XIAPCXCR4FAM171BHSPA12B/PI3K/AKT/Bcl-2TGF-β/Smad4
Genes (10): BBC3, BIN1, BUD23, CXCR4, FAM171B, PTEN, SMAD4, TUBB3, USP49, XIAP
